Paper: PMC4888818
Gene lists read by software from the paper's tables and supplementary files (Rummagene). Names were converted to human gene symbols, whatever the organism studied; row order is not kept.

Column: v2.xml-Table_1-Gene_symbol
Genes (13): SCN10A, SCN11A, SCN1A, SCN1B, SCN2A, SCN2B, SCN3A, SCN3B, SCN4A, SCN4B, SCN5A, SCN8A, SCN9A

Column: v2.xml-Table_1-Type
Genes (8): SCN10A, SCN1A, SCN2A, SCN3A, SCN4A, SCN5A, SCN8A, SCN9A
